Paper: PMC13774462
Source: Rummagene, which extracts columns of genes from supplementary tables. Genes are given as human symbols even where the study used another organism, and not in the table's order.

Column: 41389_2026_648_MOESM1_ESM.docx-3-因子
Genes (17): ALKBH3, YTHDF1, HNRNPC, YTHDF2, WTAP, VIRMA, ALKBH5, YTHDF3, METTL3, METTL14, IGF2BP3, ZC3H13, YTHDC1, HNRNPA2B1, IGF2BP2, FTO, IGF2BP1
